Source: Rummagene, which extracts columns of genes from supplementary tables. Genes are given as human symbols even where the study used another organism, and not in the table's order.

Genes (6): ACAN, BGLAP, COL2A1, GAPDH, RUNX2, SOX9
Column: v1.xml-Table_1-Primer

Paper: PMC9633045
